Paper: PMC11050203
Source: Rummagene, which extracts columns of genes from supplementary tables. Genes are given as human symbols even where the study used another organism, and not in the table's order.

Column: ijms-25-04548.nxml-Table_1-miRNAs
Genes (19): BCL6, CFTR, CTNNBIP1, EFNA5, FAT4, FNDC3B, KRT80, LATS2, PIK3R3, PKN2, PTEN, RASSF6, RNF187, SALL4, SOX2, SRC, VMP1, WNT1, YWHAZ

Column: ijms-25-04548.nxml-Table_2-miRNAs
Genes (19): ADCY1, AKT1, ATG7, CCL2, CCND1, CCNE1, EDEM1, FOXF2, HIF1A, HMGA2, HOXB8, ING4, JAK2, MTDH, MYL9, OGT, SMC4, VEGFA, YAP1

Column: ijms-25-04548.nxml-Table_3-miRNAs
Genes (27): APC2, ARID4B, CDC25A, CKS1B, CSE1L, CTBP2, DNMT3A, E2F1, E2F3, EN2, FOXM1, FOXO1, HMGA2, IL6, JAK2, KRAS, LASP1, MMP14, PDCD4, PPP6C, PTMA, RIN1, SENP1, SLC2A1, SOAT1, TUSC1, ZEB1
